Source: Rummagene, which extracts columns of genes from supplementary tables. Genes are given as human symbols even where the study used another organism, and not in the table's order.

Genes (19): CD1C, IL13, VSIG4, CD79A, NRP1, IRF5, HLA-DQB1, HLA-DPA1, CD8B, STAT5A, STAT6, ITGAX, STAT4, IL17A, CCR7, MS4A4A, PTGS2, HLA-DRA, ITGAM
Column: 12672_2025_Article_3947.nxml-Table_4-Immune_cell

Paper: PMC12824094
